Paper: PMC5583477
Gene lists read by software from the paper's tables and supplementary files (Rummagene). Names were converted to human gene symbols, whatever the organism studied; row order is not kept.

Column: mmc8.xlsx-Associations-GeneName_for_protein
Caption: predicted and observed IC50 was greater than 0.4 in 81 of the 265 compounds (**Table S7**)  Table S7. Associations between Drug Response and Molecular Data, Related to Figures 7 and S7The predictive performance, data type and target pathway is shown for each association. The column “Corrected for ABCBs?” indicates whether the feature was predicted with the mean protein abundance of ABCB1 and ABCB11 regressed-out from drug response data
Genes (298): FUCA1 PRMT6 TMEM134 STK38L S100A10 C2CD2 CMTM6 AURKA TOR4A VILL IMPA2 SLC20A2 GDPD3 NDC80 NGEF WDTC1 NMRK1 MACC1 CDK18 TBC1D4 GBP2 GSE1 RFK SERPINB6 ITPRIP SP100 HPCAL1 COBLL1 HLA-E LACTB2 TPBG THEM6 NTPCR COL6A1 PALM3 HSCB DHRS4 DHRS2 RPL22L1 SLC2A1 HOXB8 UFC1 DEPDC1B HELLS SQLE CST3 TGFBR2 TRIO TTK VAMP8 GPRC5A BOLA1 CDX2 ITGA1 RBM3 SLC25A13 ME1 ARMC9 ATP2B4 QSOX1 KLF13 MPC2 ZBED1 STXBP5 TNFRSF10D CLDN4 PLLP DHX58 DOCK9 AGPAT3 SLC5A6 C18orf32 ASL UGDH FKBP7 MTAP BRWD1 SDR16C5 AMD1 PDP2 AK4 EXOG MYORG HGD HDDC2 MRFAP1 PDLIM1 GTF3A PLEC ARHGAP5 CLRN3 ME3 DOCK11 TSLIG3C ACSS2 CCDC9B RNF6 DTNB SLC1A5 NOTCH2 DEF6 SKIC3 MIS18BP1 RDH11 GNAI1 EPG5 SLC1A1 BCAS1 LRATD2 ATRN NUP210 BRD3 RAB13 SFXN2 SLC44A2 FBP1 MAOA SNCG PLEKHA7 FHL2 KBTBD11 BCL2L1 TBC1D8B SATB2 GNPDA2 FOSL2 SPATA20 CNOT6L NDRG2 OCLN RAD50 TMEM54 TTC7A GBA2 ANXA5 ACE ABCB1 PYCR1 CRYBG2 ALKBH2 ZBTB38 SFXN3 BIN1 KATNIP HSD11B2 DDT MGAT3 HNF4A TMEM45B DHRS7 CA2 LMBRD2 GPSM2 MAPRE2 EPM2AIP1 FAM3A SLCO4A1 EHF RASA3 ATP2A3 GALNT6 NUF2 RPRD1A AGA SCPEP1 SNTB1 ACAP3 STING1 KRT20 CDH17 USP8 DTX3L SH3KBP1 ATAD2B CAT ITGA6 CYP2S1 CEACAM5 ACY1 SPDL1 FAM47E-STBD1 MBOAT7 GLCE IQGAP2 SLC4A2 CADM1 RANGRF PARP14 STK32C NQO1 TMEM160 THBS1 LXN NQO2 PLEKHA2 MYO1A RAB43 FAH TRPM4 CALB2 PSD3 CD9 NUCB2 PPM1H LBR BAG2 CABLES1 PLEKHG6 ID1 PDLIM7 CCNDBP1 JMJD7 PYROXD1 NUDT14 LPCAT1 BCKDHA OSTM1 SPAG5 GLO1 CFAP97 TREX1 FABP1 PPM1L SHROOM2 PYGB GUCY2C CENPM FKBP1A GDF15 GIPC1 HSPA2 FBXO5 CASP10 TTC39C CPOX ARHGEF10 B2M NPEPL1 ENO3 KHK RNF170 ZC2HC1A HSDL1 PHLDB2 KRT1 STX8 FEZ2 ANXA13 PROM1 LGALS3 CORO2A DERL1 STAP2 AHR NAMPT MAPRE3 PHACTR2 ARHGAP10 ABCB6 ABCB11 KRT17 PDLIM2 EXPH5 SEPTIN8 MTX3 FLNB ALDH1L2 GDPD1 CPNE2 CA12 RHOB CLIC5 LETMD1 MYOF PCDH1 CTSC RPL14 ENGASE STXBP4 SKIC2 KALRN EPB41L1 SLC1A4 D2HGDH JARID2 CKAP4 COA4 MAN1A1 MAP2 SYTL2 GAS6 HMGCR ASF1B UBL3 FAM107B TGFB1 PSIP1 AKR1C3
